Paper: PMC13379274
Source: Rummagene, which extracts columns of genes from supplementary tables. Genes are given as human symbols even where the study used another organism, and not in the table's order.

Column: ADVS-9999-e21088-s001.xls-S5_Antibodies-Supplementary_Table_5_Antibodies; ADVS-13-e21088-s001.xls-S5_Antibodies-Supplementary_Table_5_Antibodies
Genes (15): APOD, ATP1A1, C3, CACNA1H, CD163, CXCL1, DCN, IL6, MRC1, MYH11, NRXN1, ORAI1, STEAP4, SYP, TRPM8
